Paper: PMC13788183
Gene lists read by software from the paper's tables and supplementary files (Rummagene). Names were converted to human gene symbols, whatever the organism studied; row order is not kept.

Column: 41413_2026_592_MOESM1_ESM.docx-2-SMARCA1
Genes (28): FZD10, LRP6, SFRP1, PCDHB5, SFRP5, PCDHGA10, SMARCA4, SFRP4, SFRP2, ARRB2, DCHS1, SMARCA5, PCDHB1, SMARCA2, ARR3, PCDHB7, PCDHB3, PCDHGA11, PCDH20, PCDHB2, PCDHB8, LRP5, PCDHGA12, PCDHB6, PCDHB4, SMARCB1, LEF1, SMARCAL1

Column: 41413_2026_592_MOESM1_ESM.docx-2-CSNK1D
Genes (28): PRKCG, FZD1, FZD5, TBL1Y, FZD8, GNG8, FZD6, TBL1X, SIAH1, PRKCE, FZD3, BTRC, WNT10B, CREBBP, PRKCH, FZD2, FZD4, HDAC8, FZD9, FZD7, GNG7, INO80, GNG5, PRKCB, PRKCD, CER1, PRKCI, WNT10A

Column: 41413_2026_592_MOESM1_ESM.docx-2-FAT1
Genes (27): FAT3, NLK, PCDH19, PPP3R2, PCDHA4, PCDHA7, CSNK1A1, GNG10, FAT2, PCDH18, NFATC2, PCDH12, CTBP1, PCDHA9, PCDHA6, PCDHA3, NFATC3, PCDHA5, PRKCQ, PCDHA2, PCDHA1, PCDHA8, CTBP2, PCDH15, NFATC4, PPP3R1, PCDH10

Column: 41413_2026_592_MOESM1_ESM.docx-2-GNG13
Genes (27): HLTF, WNT8A, ANKRD6, TLE5, PCDHB13, WNT7B, PPP3CC, PPP2CA, WNT8B, GNG12, CHD1L, PLCB1, HELLS, WNT7A, PPP3CB, PLCB3, PCDHB10, PCDHB14, PCDHB11, PLCB4, CSNK2A2, PPP3CA, PCDHB15, PCDHB16, CSNK2A1, PCDHB12, PLCB2

Column: 41413_2026_592_MOESM1_ESM.docx-2-CTNNA2
Genes (27): TLE4, CDH7, NKD2, PCDHA11, CELSR2, CTNNA3, TBL1XR1, CDH9, PCDHA13, CELSR1, PCDH8, TLE1, WNT5B, FBXW11, TLE2, CTNNA1, WNT5A, PYGO1, NKD1, CELSR3, TLE6, PCDHA12, CDH8, PCDH9, PCDHA10, CDH6, TLE3

Column: 41413_2026_592_MOESM1_ESM.docx-2-CDH3
Genes (27): GNAQ, EP400, GNB3, SMAD1, CDH18, GNB2, KREMEN1, CDHR1, CDH11, SMAD4, KREMEN2, CDH17, CDH15, GNB4, CDH13, CDH16, WNT3A, CDH1, CDH2, MAP3K7, PYGO2, GNB1, CDH19, WNT2B, CDH12, CDHR2, CDH10

Column: 41413_2026_592_MOESM1_ESM.docx-2-CDH20
Genes (27): WNT16, PCDHGA2, GSK3B, PPP2R5C, SMARCE1, PCDHGA8, WNT6, PCDHGB2, CDH24, ITPR3, CDH23, PCDHGA3, PCDHGB1, PPP2R5A, SRCAP, PCDHGA5, CDH22, ITPR2, PPP2R5D, AXIN1, PPP2R5B, PCDHGA7, PCDHGA6, BCL9, PPP2R5E, PCDHAC2, ITPR1

Column: 41413_2026_592_MOESM1_ESM.docx-2-DVL3
Genes (27): TCF7L1, PCDHGB7, HDAC1, SMARCD1, PCDHGC4, PCDHGA1, ARID1A, SMARCC2, HDAC3, SAG, PCDHGB6, PCDHGC5, SMARCC1, WNT11, TCF7L2, CSNK1A1L, WNT4, WNT3, DACT1, HDAC2, SMARCD2, PCDHGB4, SMARCD3, WNT2, CSNK1G3, WNT1, CSNK1G2
